Paper: PMC8833116
Source: Rummagene, which extracts columns of genes from supplementary tables. Genes are given as human symbols even where the study used another organism, and not in the table's order.

Column: aging-14-203809-s002.xlsx-Supplementary_Table_1-Supplementary_Table_1_The_most_significant_survival-related_genes_in_HCC_in_the_GEPIA_database
Caption: most relevant to the survival of HCC patients in the GEPIA database (listed in **Supplementary Table 1**)
Genes (422): DYNC1H1, RBM14, PPIL1, FAM24B, CRNKL1, TICRR, STEAP1B, CLEC3B, ENO1, LYSET, SPC25, SPINDOC, DTYMK, GRIN2D, AHSA1, POLR2L, SOCS2, RARS1, YIF1B, AUNIP, CENPI, LCAT, AP5Z1, RAB35, NOP58, BCL10, SGO1, CEBPZOS, MKI67, ADH4, COMMD3, MPV17, CYB5D2, CDK1, MTMR2, SUPT3H, OIP5, CDCA8, FKBP4, CFHR3, TTLL1, SRSF9, INPP5F, ZC2HC1A, NUP205, SEC61A1, B3GAT3, SGO2, SNRPE, RNF24, NUP85, UBXN2A, RNFT2, FAIM, MCM3, EIF4A3, CDC42EP2, TIMM23, SUPT5H, ILF2, PRAF2, NCDN, MSANTD3, NCBP2, MIX23, UQCRH, EWSR1, ZNF239, EZH2, GEMIN2, ACKR1, ARHGAP39, TEDC2, AGTRAP, NABP2, TMEM185B, CPS1, ARMC10, UBLCP1, NUP37, RDM1, TBX19, GAPDH, ETV5, PRMT3, CFHR4, USP39, KRABD3, TM2D1, MRPS15, CDC25C, RPUSD3, SSR3, MARCKSL1, MED19, ABCF3, KIF11, UBAP2L, GTF3C2, CDCA2, SAC3D1, PPP1R14B, PRDX1, DHX34, MRPL11, LSM5, CCDC137, ATIC, CCNB1, MAPT, UPF3B, PPM1G, CELSR3, NDC1, ZNF576, RPLP2, PET117, CDC45, MAPKAPK5, BRK1, SPP1, ADAM12, DYNLL1, TUBG1, RAN, SLC16A11, VPS45, IFT20, MMP10, POLR3D, NAP1L4, DYNC1LI1, CDKN2C, ERCC1, FBXO30, CBX2, TRPC4AP, CEP55, UBE2S, TCF21, ZNF408, BRD8, ARHGEF39, ST6GALNAC4, ATP1B3, CHMP3, HOXD9, RAB42, PPP2R1A, CCT7, UBE2D2, CDC20, PDSS1, REXO4, APRT, HEATR5A, RTN3, VOPP1, RANBP1, GPSM2, JPT1, KDELR1, VPS37C, FBXO5, MRPL35, ARF4, RAB24, GNAI3, NAT9, CCL14, MCM10, TAF11, TMEM147, SF3B4, MED8, ACYP1, NEU1, HM13, APIP, XPO5, MYPOP, XCR1, ADISSP, TMEM14C, SMS, SFPQ, CENPM, ITGB1BP1, PPIH, GYS2, CEBPZ, TOMM34, KIF2C, SLC41A3, CCDC34, ERGIC3, RAMP3, CCT4, CNTN6, YBX1, TMEM79, E2F8, LRRC42, HILPDA, PRR19, DNAJB2, DLGAP4, CES3, BRD9, RBFA, BIRC5, SHLD1, SMOX, CD58, HMGA1, SNRPD1, VPS72, SKA3, METTL1, TMED7-TICAM2, ACOT8, RTL8A, SAMD13, THAP2, H2AZ1, ISY1, LLPH, PES1, TMEM115, RRP12, SMG5, MKLN1, TOP2B, PTDSS2, DHDH, SRSF2, BTNL9, ZBTB40, FAM50A, DUSP12, MMP1, UQCC3, MUTYH, AGPS, IMPDH1, CDCA5, ANXA10, MED10, AURKA, HDAC2, TMEM106C, BBS7, KPNA2, AMD1, RAD54L, DDX11, CHORDC1, CSTF2, LARS1, B4GALT5, CAPG, CCT3, DDX56, WDHD1, MYL6B, MCM7, LPCAT1, RPIA, BAMBI, NME6, IER3, THAP3, METTL18, ZNF133, PGBD1, ZNF516, GP6, SNRPB2, CHCHD2, TP53RK, ATP6V0D2, POLR2G, N4BP3, PRC1, ADAMTS5, COA8, ANAPC1, MAMSTR, TARDBP, SH3GLB1, TRIP13, ERI3, GPATCH4, FHL3, LRRC41, HSF2, GNG5, NKX3-2, TMEM237, MITD1, TMEM234, MRGBP, DDOST, ENTREP3, TARS1, DENND5A, XRCC3, SLC1A5, SF3A3, SEC14L2, CHEK1, POLR3C, NEIL3, DNASE1L3, NEK2, MRPL36, PHC2, ZFPL1, ESCO2, ITM2A, SRL, SLC52A2, PARD3, SRD5A3, MTCH1, E2F2, CCDC134, PAIP1, LMAN2L, HEXB, ERP29, ARMC7, NHERF1, CIMAP3, UBE2E1, ANKRD24, HCFC1, PIGU, PSMD1, C8B, ZNF691, MRTO4, VPS26A, ZNF789, CLTA, FTSJ1, TAF3, KIFC1, ELOVL1, KTI12, MBOAT7, CAD, COA4, EIF2S2, FFAR3, TTLL4, RNF145, CFAP96, SLC29A3, RAB5IF, RGS20, EIF5B, SNRPA, EIF2B5, TXNL4A, CBX3, HAUS6, EHMT2, PPHLN1, SLC9D1, PSMD13, SEC61G, B4GALT2, APLP2, UCK2, G6PD, SLC22A1, ILKAP, SLC11A1, PLOD2, ZNF248, SLC30A6, SLC39A10, ACOT7, STK39, SLC16A3, ERCC6L, CMSS1, SCML2, MCM8, PRPF39, CENPQ, SNX7, RNF8, DLGAP5, GNL2, CCDC167, TTYH3, PRR13, POLD1, WDR4, UPB1, NUF2, ABCC5, PTTG1, FANCL, MYLK2, RRP8, CBX1, CLIC1, EXO1, ADRA2B, TBL1XR1, RCL1, METTL5, TUBA1C, E2F5, CDT1, WDR77, NUP155, COPRS, MMD
